Gene lists read by software from the paper's tables and supplementary files (Rummagene). Names were converted to human gene symbols, whatever the organism studied; row order is not kept.

Genes (5): AQP1 CTRL JUP PGC SGCB
Column: ADHM-15-0.nxml-Table_1-Tx

Paper: PMC12817108
